Paper: PMC10710096
Gene lists read by software from the paper's tables and supplementary files (Rummagene). Names were converted to human gene symbols, whatever the organism studied; row order is not kept.

Column: pnas.2310752120.sd01.xlsx-microRNA_annotations-Unnamed_10
Genes (73): NHS, NFE2L2, CKS2, SLC35F5, SUPT3H, EHHADH, LRRC69, DPH6, SLIT3, PLPP1, PLEKHA1, VAV3, DTL, LONRF1, ADAMTS5, CPNE4, FARP1, FRMD4A, COMT, ARHGAP10, FKBP5, C3orf52, ZBTB20, HNF4A, PMP22, GRAMD1B, PALM2AKAP2, BAHCC1, RAPGEF2, GALNT17, DYM, CDC5L, DLG1, ANAPC1, PC, NAV2, BBC3, PFKFB3, NHSL1, STRN3, SLC35F3, CEMIP, GAN, IQCJ-SCHIP1, ANKH, STXBP5L, AMBRA1, TMEM187, SEMA5A, ARL15, LARGE1, MSMO1, SEC24B, NTMT2, TP63, IGF1R, PATJ, VPS39, SLC10A7, SLC25A21, NUMA1, AP1S1, VGLL1, LOC124906010, PRKG1, CDC73, EPCAM, RALY, CCDC88B, ZNF385B, ODF2L, MCU, CKAP5
